Paper: PMC12022165
Gene lists read by software from the paper's tables and supplementary files (Rummagene). Names were converted to human gene symbols, whatever the organism studied; row order is not kept.

Column: 41467_2025_Article_59242.nxml-Table_3-Characteristics
Genes (12): CA12, CA14, EDIL3, GALNT10, PPM1B, PSMA1, PTN, RARRES1, RCOR1, SERPINA9, SIRT5, VEGFC

Column: 41467_2025_59242_MOESM1_ESM.pdf-2-Unnamed_0
Genes (12): BAMBI, CA14, CALR, CRH, EGFL7, FOSB, NOS3, NUB1, PPM1B, SIRT5, ST3GAL1, TNNI3

Column: 41467_2025_59242_MOESM1_ESM.pdf-4-PDGFC
Genes (11): AMN, ATP6AP2, CES2, CNTN2, EPO, FABP9, GALNT10, LTA4H, PDGFC, PSMA1, SERPINA9
